Source: Rummagene, which extracts columns of genes from supplementary tables. Genes are given as human symbols even where the study used another organism, and not in the table's order.

Genes (1234): CDK6, BACC1, CCR3, SLAMF1, CREBRF, FSD1L, EIF4E3, TNFAIP6, DOCK2, EIF1, CCR2, EFHD2, IL1B, ATAD2, WDFY1, DTX3L, RASSF4, YWHAB, IL13RA1, KLHL28, ARHGAP45, MGAT2, BHLHE41, CD2, THBS1, FCRL2, PLAUR, KLRB1, CARD11, GNB4, PI4K2A, IKZF1, MTHFD2, SCD5, HLX, KLRG1, NIBAN1, DERL1, BLK, SELL, CSK, PRDM2, POLE3, TBX21, SP140L, ATM, ST3GAL1, CDC25B, CYBC1, CXCL3, ST8SIA4, SUN2, CD83, PSMB2, SDF2L1, CCL4, RASGRP1, SLC7A11, YPEL3, FCGR2B, MX1, IL17RA, KIR2DL4, FBH1, CTSW, MEX3C, EBI3, FIGNL1, ALPK1, TMEM138, SPIB, EZR, QSER1, ZBED2, NFKBID, BCL6, BMP2K, PICALM, GIMAP4, PRRG4, SPOCD1, TNFRSF4, SERPINB9, FXYD5, MYO1G, CYTIP, ELL2, MCM6, DCANP1, SNX9, CAP1, IVNS1ABP, SH3BP5, WNT10A, HPSE, UBE2J1, PRMT2, TAGAP, NCEH1, PIK3CD, EIF5A, FLOT2, LEF1, TNFSF13B, SLC16A3, CD160, ADAM8, TNFRSF1B, MPZL3, MARCHF1, DNMT1, IGSF6, ZBTB1, IRF5, NAV1, OSTM1, SYNE2, GM2A, MCOLN2, CMPK2, SLC38A6, PITPNA, ACTR2, PARP8, YPEL1, YME1L1, ITGB8, SSR3, BIN2, CFP, CPOX, TLR2, LIMS1, CXCL10, TGFBR1, LRRC8C, SLA, PTPRJ, PTGDR, EDEM1, RASGRP3, FLVCR2, LRRN3, TK2, RAP2B, GLA, G6PD, CYP1B1, FASLG, DNAJC3, CBLB, IFIT1, SLC27A3, CX3CR1, P2RY13, ZNFX1, KBTBD2, BAZ1A, CTSC, MNDA, GSN, RNF141, BTN3A2, CXCL9, RALA, FBXO33, CD3E, ATP8B2, NAGK, PLXNC1, TLR8, TAP1, PLA2G7, CSF3R, FPR1, TXNDC15, KDM6B, MAF, CAMK4, PTPRE, TCIRG1, QPCT, TLR4, AP1S2, C1QBP, GBP5, IL23A, CXCR6, CLEC4A, TBL1X, IL4R, ITGAL, CCND2, CCL17, FCGR3B, SLC36A4, CYTH1, ADPGK, LCP2, MMP19, GMFB, EREG, MACROH2A1, PIP4K2A, GIMAP5, DDX60L, WAS, INHBA, PATL2, SP110, MCL1, BMAL2, KLHL14, NIBAN3, JUN, ACAP2, VCPKMT, PTGER2, PHC2, R3HDM4, CTBS, RNASET2, MEI1, STAT4, STK17B, TMEM71, RRP1B, COP1, MSC, SH3GL3, GLIPR1, CD38, BATF3, FCRLA, CDC42SE1, SGK3, IGFLR1, TRAF1, SAMHD1, ARHGAP18, GPR15, PTPRC, TNFSF8, DUSP4, IL2RA, GMFG, TRIM59, KRT23, CD300A, SWAP70, INPP5D, CCL5, CD44, GLIS3, CASP8, OSBPL11, TRERF1, PRAM1, SOAT1, FCGR2C, ITPKB, CARD19, IFIT2, NUMB, DNAJC1, CDK5RAP2, MCTP2, CXorf38, IL3RA, DSE, TIGIT, TBL1XR1, HACD2, ZNF467, CD6, PTPN6, IGF2R, MYO1F, TRIB1, ARHGAP15, ADGRE2, MFSD12, RAB30, PDCD1LG2, TRAM1, DPYD, DDX21, TNFRSF17, ARMH1, CCL8, APOBEC3A, WASHC4, NLRP7, SIAH2, TFRC, SEC24A, SH2D2A, USP18, NINJ1, VASP, DHX36, ABTB2, NIN, MAN1A1, GRAMD1A, LCP1, BLOC1S6, RFTN1, KIF2A, PTP4A2, COLGALT1, PLD3, UNC93B1, ERI1, NEK6, C3orf38, MMP25, AKNA, PIAS1, SLC2A3, SMCHD1, FCN1, IL36G, ILF2, SCO2, NPL, ACAP1, IFI35, NABP1, NBPF10, ARPC5L, KIR2DL3, CDC50A, SUB1, SMCR8, BACH1, SUSD1, CPM, LAPTM5, LY75, CSF1, FAS, PIM2, LYST, NFKB1, RGL4, CLEC5A, UPP1, SLC66A3, MCUB, OSM, NKG7, DEDD2, GNG2, TENT5C, MAFB, ATP6V1A, CD247, GNG7, SLC16A6, SEPTIN6, MYBL1, LRP10, TGOLN2, DENND4C, CYSLTR1, KIR2DL2, KLRK1, LILRA2, PLEK, RELB, BCL2L11, CCL19, TIFAB, FCER1A, TRADD, GPR18, MMP1, FGFBP2, CYTH4, EVI2A, MTFR2, CD5, PRDM15, GMIP, UBXN4, IRF2, IL19, DUSP2, NLRC3, PTAFR, GBP1, RAPGEF1, NRP1, MEGF9, SNAP23, CD164, LRCH4, ZFYVE16, CXCL5, PILRA, IER5, CTSZ, CSF2RA, TRIM38, RRM1, FMNL2, CD69, NLRP12, SH2B3, C17orf58, SEPTIN1, ANXA2R, LCK, L3MBTL4, ZEB2, SMAP2, CHST11, LAG3, RILPL2, CD86, PRKCQ, SFMBT2, STAMBPL1, CELF2, STXBP2, CALHM6, STK40, GPR132, GPSM3, IFNAR2, CDC42SE2, AK8, ERICH1, GMPPB, BACH2, PFKFB3, HDGFL3, CCNYL1, TMEM64, HBEGF, RESF1, LACTB, SEMA4D, MCM10, SSH1, RNASE2, CCR1, MS4A6A, PARVG, TNFAIP8, IL12B, CERT1, CCDC88C, PROK2, ENTPD1, GIMAP2, H6PD, CRTAM, IL22, NAMPT, ZAP70, DOCK10, VNN2, BIRC3, FDX1, HVCN1, GTF2A1, LAMP1, IRAG2, NBN, AKIRIN1, RAB37, CLEC7A, CDKN1A, WTAP, CDCA5, NLRC5, STAB1, ADGRG5, TIFA, ZBP1, TNFAIP3, SSH2, PYHIN1, TMC6, HSPA6, MOB1A, SEC62, EHD4, SLC49A4, STAP1, OGFRL1, IER3, IL6, HCST, TAF1D, SEL1L3, CLEC2B, NRIP3, UBE2G1, RAC2, CSF1R, CLIC3, PLD1, CCR5, IL27RA, TSC22D3, MBNL1, SAMD9, NECAP2, KBTBD8, KCNJ2, ARL6IP6, AGO4, ZNF217, REL, FOXN2, BLVRA, CMC1, RUBCNL, GIMAP6, IL2RB, IL24, ADAP2, DDX17, CASP1, BCL2A1, STK4, TMPO, TPRG1, FCRL5, KLHL6, NEURL3, DOK3, DEFA4, INIP, CTSB, AKAP13, SLC2A6, FLI1, JAML, ATP2B1, MBOAT7, CD96, EOLA1, NIP7, JAK3, PATL1, FCRL3, AMPD2, CXCL1, GZMK, CCDC88B, CXCL11, IFIH1, MCM2, SASH3, FSCN1, ABL2, STAT5A, SYTL3, IGL, IFI6, NIFK, GAS2L3, SAMD9L, TOR3A, CISH, ZC3HAV1, FMNL1, ETV6, CD244, HERC5, ABI1, IFI44, BMP8B, CKAP4, CAB39, HLA-DPA1, SKAP2, TFEC, BTLA, MMP14, CCL13, PLEKHA2, NR3C1, CHST2, KCNK6, RNF19B, ALG2, NADK, IL32, TNFAIP2, FYN, ST6GALNAC4, ATL3, S1PR4, SELPLG, GPR171, MCM5, FGR, FCGR2A, CHST12, ADA2, IL2RG, KIAA0930, TM6SF1, OAS2, SHKBP1, C9orf72, SLC6A6, CPSF2, CEP19, RASGRP4, TGFB1, CXCR2, PPP4R3A, TBXAS1, ARHGAP9, LRRFIP1, CSTA, EMILIN2, DNAJC5B, CXCR4, CD3D, XAF1, STX11, RIPK2, MFNG, DOCK5, TDP1, NRP2, PID1, RYBP, TNF, KDM5D, RHOH, HAVCR2, ACER3, SLC44A1, C11orf21, SYK, SFR1, NAA50, CAPG, SEC14L1, MARCKS, GZMB, ATXN1, MMP12, ABTB1, BCL11A, TYMP, TRPV2, PCNA, SPCS3, RCSD1, GPR183, TRAFD1, FGL2, CAMP, CYLD, SQSTM1, MSRB1, RARA, DENND2D, CD1B, SNX2, IDO1, LEPROTL1, JAK1, CD40, IFI16, AGO2, CFLAR, ALYREF, TMIGD2, NXPE3, GZMM, TGFA, FGD3, LTB, OTUD1, SAMD3, PIK3R5, RAB11FIP1, CD37, NUP62, OXNAD1, CLC, RALB, GPRC5D, CMTM2, ITGA4, RHOG, SERPINB7, GSDME, CAMK1D, SPRED2, CTSD, PRDM1, MAP4K1, ATP13A3, UBN1, SLC31A2, PDK1, IRAK2, TREM2, GSAP, CLEC10A, BCL11B, NFATC2, CORO1A, HLA-DQB1, TBC1D10C, UBE2F, S100A12, LACC1, USP15, SLC15A4, PCED1B, AMPD3, BID, RGS19, ISG20, FBXO6, PLEKHB2, MTHFD1L, XCL1, ICAM3, TNIP3, RBM17, ARRB2, CST7, CPPED1, ACP5, DEF6, ANP32E, TIGAR, PTPRO, LNPEP, CD8A, SLC7A5, GZMA, IKBIP, SLC43A3, ELF1, TSEN15, PTBP3, SLC3A2, STK17A, RASA3, PPBP, MTDH, CTLA4, TNFRSF18, MAN2A1, TMEFF2, CPNE5, RUNX2, MTPAP, SLC11A1, ARPC5, TENT2, TNFRSF10C, BHLHE40, LAT2, MANSC1, CYRIA, LST1, LPXN, HS3ST3B1, OAS3, CRIM1, CHST7, CD48, ARF6, NCKAP1L, TAP2, DUSP5, ICAM2, PNOC, TMEM33, RORA, CHAC2, TMC8, TMEM154, ARHGAP22, ADCY7, ITGB7, HCK, VCAN, CD79B, CCL1, M6PR, MFSD1, MPPE1, ICOSLG, GPR84, DUSP6, RNF166, GZMH, GLIPR2, RASAL2, EOMES, TET2, RNF213, ZNF746, SLC31A1, LPCAT2, LILRA6, PTPN22, PACC1, CD79A, PARP9, HECA, MBP, LY9, N4BP2L1, CLEC4E, NCR3, IL18RAP, CASP3, PRKCH, RASAL3, SGO2, KIR3DL1, PRMT2IP, TRAF3IP3, GGTA1, IRF4, LILRB2, LDLRAP1, ITGB2, ARHGAP25, CD1D, CCR7, CYB5R4, TRAM2, KIR3DL3, CD53, BLNK, ZC3H12C, ANKRD28, ARL8B, CKLF, IFNGR1, MAFF, BANK1, RNF144B, DIP2A, FRAT2, KCTD12, SOD2, TMED8, EAF2, RUFY3, TNIP1, TMEM156, FANCD2, SOCS1, LSP1, KPNA2, P2RY8, MX2, RDX, MBD2, HELLS, KATNBL1, FKBP11, CD209, AIF1, CYRIB, CHI3L1, SLCO3A1, C1D, HLA-G, ITK, SLC45A4, CSGALNACT2, NCK1, NR4A3, SLAMF7, CSF2, GPR65, ALOX5, ICOS, GNPTAB, FERMT3, NAGPA, TMEM167A, SERBP1, HCAR3, NRBF2, PPT1, CHST15, MREG, RASA2, CUL1, FYB1, SPOPL, CD27, TPP1, DYRK2, MARCHF7, RASSF2, CBR3, ASAP1, PMAIP1, SLC7A1, HAUS6, KLF6, PPM1M, IL6R, GCA, CD80, ISY1, LILRB3, EVI2B, TLR10, PVRIG, CLIC2, MAPKAP1, CSF2RB, VPREB3, RPS27L, FPR3, RGS1, PTEN, ARRDC4, LY96, NFAM1, FCAR, CEP128, WNT5A, ARAP1, HCLS1, CD58, CD1A, PTGS2, LILRB1, S1PR5, RAB8B, IL15, DENR, ARL4C, FCRL1, USP1, DGKA, IRF7, GRINA, STAT1, C1orf162, ZCCHC2, UBE2D1, ANKRD13A, USP3, HMOX1, GNS, MAP3K8, WDR1, PPP1R18, MRPS10, KCTD20, RNF13, CNOT6L, THRAP3, RNASE6, IFNG, PRF1, TGFBI, EGLN3, ABHD2, TNFRSF9, GPR68, ZNF600, KYNU, SLC26A11, TTYH2, DOCK8, POU2AF1, IFI44L, RNF149, IKZF2, CCL20, C5AR1, SIGLEC1, C6orf62, TUT7, MPEG1, AIFM2, RELT, FNDC3B, RFLNB, MOB3A, XPO6, AGPS, SLC15A3, SLFN5, PI3, EPOP, RUNX3, MIS18BP1, RGS18, TCL1A, CDA, ERN1, CD1C, ENO1, IQGAP1, IRF1, RRAGC, KLRD1, PTTG1, ATG16L2, PTPN7, IL10RA, APOBEC3B, PELI1, CYBB, GNA15, VSIR, SPRED1, BATF, NSMAF, RSAD2, ATG7, CTSL, ITGAM, DNAJB14, CD3G, OAS1, CR1, MYDGF, P2RX5, CCL22, ANKRD44, MYLIP, TAF4B, TXNDC11, MIF4GD, CEP170, GLS, OSBPL10, THEMIS2, CERS6, CORO1C, HSPA13, HIPK1, IL16, NFE2, CDV3, PTPN1, PDXK, MS4A1, LILRA1, FFAR2, NDFIP2, RPIA, CBL, CYBA, CRLF2, FRAT1, PIK3IP1, ITPRIPL2, ARHGAP30, MS4A7, SPI1, PTPRCAP, TLR1, SLAMF8, WIPF1, CCNY, NDE1, ALG5, GPR157, PREX1, IL1A, CD19, EVL, AMPD1, LTA, MAP3K4, PIM1, TRAT1, KRAS, S100A9, GJB2, GPATCH2L, UHRF1, CCDC167, BLOC1S2, RIT1, FABP5, MCMBP, MEFV, STK10, IDS, DAPP1, SCAF11, CPVL, RIPOR2, CCDC88A, HK3, LIF, SNX11, RNF125, N4BP1, COTL1, IL1RN, ERO1A, PLBD1, OSBPL8, CCL24, KDM2B, CSNK1G1, PAK2, ZNF394, ABCC1, HIPK2, CREB5, IL7R, MB21D2, AP2S1, GIMAP7, HAUS1, RASGRP2, NUB1, APOBEC3G, KLF12, ELF4, HLA-DQA1, TCF7, SERPINB2, PHF19, RAP2C, ZNRF1, OAZ2, ADGRE3, CREG1, MDM2, TFPI2, MANEA, IFIT3, CLEC2D, GLCCI1, NT5C3A, SLC25A16, CD84, RECK, DERL3, SLC25A37, FBXO5, PDE4B, SGPP2, POU2F2, AIM2, GLT1D1, ADAM12, CXCL8, MMP9, TIMP2, CD8B, CD52, PPM1F, MOB1B, GRB2, C21orf91, TRIM69, TMED9, NSMCE3, CD7, VPS37C, HLA-DOB, CDC42, DDHD1, UCP2, NGLY1, SAMSN1, NPC1, LZTFL1, ITGAX, APBB1IP, NCF2, DPEP2, ATP6V1C1, DPH3, TANK, NECTIN2, PHACTR1, ADAM19, NMI, PRICKLE1, LITAF, LFNG, TCF3, LYN, MXD1, NCF4, ARHGAP26, RCBTB2, FNBP1, CTSS, FPR2, FCMR, MTF1, CRLF3, GRSF1, CCRL2, UGCG, DCSTAMP, CLN8, CD274, ZNF697, RASSF5, CD1E, TREM1, KLRF1, GNLY, NAGA, POGLUT1, NAIP, CXCR1, ZDHHC18, UBE2Z, SRGAP2, RBMS1, ALOX15, STK38, EIF2AK3, IRF8, PTX3, ZFP36L2
Column: 13059_2016_1028_MOESM2_ESM.xlsx-Sheet1-Gene_Symbol

Genes (34): SPAG7, SPAG8, MAGED4, SPAG9, MAGEA11, MAGEC2, CSAG2, MAGEL2, MAGEA6, MAGEC1, MAGEE1, MAGEA10, MAGED2, MAGED1, SPAG16, MAGEE2, MAGEA2, SPAG4, SPAG1, MIA2, CTAG1B, MAGEA12, BRDT, MAGEA3, MAGEA9B, TSSK6, XAGE1B, SPAG5, BAGE, MAGEH1, MAGED4B, CTAG2, MAGEF1, SPAG6
Column: 13059_2016_1028_MOESM5_ESM.xlsx-Supplementary_Table_3_Predicted-CT_gene

Genes (2313): ELP2, ASCL2, SYN3, GJB4, ISL2, ZFP69B, SYT10, PCDHA4, MAPK8IP2, PRDM4, RSRC1, TSPAN7, MPV17L2, FOXE3, ZIC5, SLC35G6, CEL, ZNF443, STPG4, OR52I1, DCAF10, CDC25B, SLC29A3, HEPACAM2, SPMAP2, ARID3A, TBC1D3C, PPFIA2, ANLN, PLXNA1, ZNF467, MTERF3, WASF1, TBX2, GRB7, CAMKV, KIAA1549L, B4GALNT1, NR2E3, BIRC2, TMSB15A, GPX2, PSMG1, ITPRIPL2, NACC1, MTBP, B4GALT6, KIF18B, REXO2, NME3, GDF6, IMPDH1, OR1J4, RMND1, TP53I13, PEX10, GPR179, EEIG1, SYCE2, SRC, CDCA2, SLC26A5, ANKFN1, HEATR6, BMAL1, MRPL24, SH3TC2, S100A1, NPEPL1, H2BC17, GPHRB, NR0B1, IGDCC3, SCUBE2, FAM234B, SLC1A7, KIF14, ELOC, THEM6, CPNE2, FSCN1, PCNX4, SMC1B, ZNF322, MRGPRE, TTYH3, DLGAP3, MRPS17, FIRRM, SSX1, GCNT1, BEX5, SCNM1, SPIRE1, MAJIN, LEF1, GRIN2B, HMMR, ARMC12, TAF4B, FAM222A, PCLAF, GOLGA6L1, HRK, CSAG1, CCKBR, RPP21, SLC7A11, TEKT2, RBP3, NCAPD2, TAF4, STPG3, CACNA1D, RAB40B, PFDN2, SCGN, FAM178B, LRP4, SPDEF, FBXO47, GALNT16, IGFBP3, H3C10, CEP72, HROB, CHRM5, SMS, INSYN1, RANBP1, SYTL5, SNX22, FBXO43, RFXANK, PBK, SNX24, TEDC1, YEATS4, EYS, CENPM, CEACAM6, OCSTAMP, ABCC11, LRFN1, ALKBH6, SERINC4, POLN, MRPL55, PROSER1, TESMIN, COX6B1, DBNDD1, S1PR5, PRKAG2, LYPD6B, NDUFS6, RPS6KC1, CYB5B, GGCT, SCGB1D2, TASOR2, STK31, PDE1C, INPPL1, ATIC, PUS1, STRA6, GPR45, BUB1, BIK, NUP210, ZNF280A, USF1, USP35, PASK, KIF3C, EFNA1, CERS4, YJEFN3, UFSP1, NADSYN1, AKAP4, BBS4, SETMAR, UQCRB, CDK18, KIF21A, USP40, BSND, ASIC1, SGPL1, PSMA6, CCT5, SLF1, FABP6, FSTL5, ASPSCR1, PUF60, H1-2, PNPLA7, IRX3, ONECUT2, CENPA, CUZD1, MTCP1, SORCS3, RAB3A, HMGB3, SUSD3, TK1, NPAS1, SLC35D3, SNRNP25, TBC1D26, MAGEA10, PCDHA7, ATP1A3, MCM2, BSN, PCSK9, DMRTC2, CENPN, BPGM, ADGRB2, SRSF12, MAGEC1, DVL3, PLK1, GARIN5A, CDH24, GALR3, HORMAD1, DMTN, CTTN, MTFR2, EXOC2, TUBB8, HMG20B, FBN2, SLITRK1, CBLN1, SOCS1, TRIM11, TFF2, ASRGL1, MSI1, ETV4, ZNF703, ZNF92, PLEKHA4, ZNF217, DCUN1D5, C1orf159, STAG3, DCAF15, ZNF117, BOP1, TMEM255A, APLP2, PTX4, TTC7B, PLEKHG4, EPHB2, IL17REL, OXCT1, SLC12A5, MIEN1, SIX4, ADORA1, DNM1, MTMR7, LY6G5C, GLP1R, GRIN2D, DRC7, NDUFS8, VCX, CKS2, KRTAP5-6, UNC79, NTN1, ST3GAL4, CEP55, VN1R1, COL9A2, GJB7, ELOA2, DUS4L, MARCKSL1, TMEM101, CDH4, DAGLB, CHAD, SIGLEC15, CRX, PPP1R16A, SPON2, NODAL, EDAR, SH3RF1, DCLK2, CHST2, C1QTNF6, EDARADD, KBTBD12, ALG11, DCST2, TOP2A, ABCA13, DGKZ, EXOSC8, SYNGR3, BAGE, ZNF165, SLC75A1, KLK1, MCM8, PSPN, PIGU, POU6F2, MYRIP, PGPEP1L, NBPF4, WASHC5, GLB1L3, NUTM1, TMEM31, CRHR2, ST8SIA2, CSMD3, ZIC4, TEX38, KLF1, USP32, MANEAL, DPM1, LAMP5, PCSK2, SLC52A2, CCNI2, GLYATL2, MSMP, FBXL16, DNAJC4, HUS1B, OTUD7A, ZGRF1, PPIAL4C, GPI, PTDSS1, GRM8, NDRG1, AMH, SYT17, FZD6, SOX12, CIAO3, ELAVL2, PROCA1, SETDB1, LPAR5, ZBTB18, PLAG1, GGH, POMP, CELF3, SH2B1, FOXD4L1, IRX6, IGSF8, QPCTL, SLCO1C1, CPD, ABCB9, SHCBP1, SHLD1, FBLL1, PIP4P1, ENKD1, PCDHA11, CCNB3, GPR153, ASF1B, KNOP1, LIG1, KISS1R, SESN3, CCNA2, SLC16A8, CALCB, MED1, RLN2, SASS6, NAA10, GRK7, TM9SF4, PKMYT1, ZNF541, DLX6, ENO2, HES6, NTS, ASAH2, ATAD3B, F8A1, CA9, DMC1, MC1R, OTP, CDKN3, CDCA3, AGAP4, ASH2L, TYW2, CHAF1A, WIPI2, ADCK5, H2AC25, ANKRD9, RAD51AP1, ITIH6, MAD2L1, MYH7B, NCAPG2, ZNF492, MKI67, ULBP1, VGLL1, TAF7L, KISS1, SPDYE6, PPM1E, REM2, HEATR4, TBC1D3H, RAD9A, KRTCAP2, B4GALT3, ZNF695, C1QTNF3, BIRC5, COMMD5, SAPCD2, H2AC14, OPCML, NRTN, MET, SRPK1, OR5B12, FRMPD4, DYTN, PCDHB8, PMEPA1, LAGE3, XRCC3, RHEBL1, LRIT3, PIWIL3, TBC1D1, ITGB8, SOX2, NLRP11, RAB39B, RGS20, ANP32E, RPRML, CCNB2, TRAPPC5, BLM, DUSP15, NEK2, RFX6, CGB5, DYNC2I2, DNAJC10, CCNE1, LHFPL7, HCN3, VCX3A, GPRIN1, MCM5, SEZ6L, UHRF1, PACRG, SLFN13, PADI3, NFE2L3, PBX3, DBF4, H3C2, KRTAP5-9, CLPSL1, RAE1, GCSH, NQO1, XPR1, MFSD2B, KCNIP1, G6PD, TANGO2, KPNA7, TRIM74, ZCCHC12, ALG8, ADAM23, RANBP17, RBBP8NL, TRIP13, TBX6, GRID2, KNTC1, ZNF600, CLPTM1L, SKP2, RGL3, PPP1R35, CLEC16A, EDA2R, ELP3, LIMK1, NDUFA12, PSMD2, IGF1R, ELOVL7, NARF, ERBB2, KCNF1, TRPM2, MDK, SPRY3, GSG1, IKBKG, SP6, ERCC6L, GPR152, HASPIN, LIN7A, ZNF90, UBA1, RTBDN, EXO1, SHOC1, INA, POC1B, TTK, DTL, MCM10, KCNH1, CENPK, PPIB, TRHDE, XKR4, H2BC13, PABPC1, INSM1, GRIN3A, ANO9, PPARGC1A, KCTD6, RFC3, NTN3, PSMA7, ADIRF, VASH2, HENMT1, PLPP2, COPE, NVL, TFAP2E, BMPR1B, RCC2, ACADL, CSTL1, KCNG3, ZSCAN5B, EXO5, DPF1, TRAIP, MASTL, C19orf53, PRR11, BCAT2, LARS2, SLC9C1, OSBP2, ASPHD1, FGF17, CALN1, USB1, GOLGA8B, ODC1, DEPDC1, SLC9A5, CCND1, NUDT8, GALNTL6, RAD21, CDK10, TTLL4, C1QL1, PILRB, ME3, CHEK2, SULT1C4, COX7B, TMEM129, FGF9, FERMT1, QRFPR, TLCD1, DDIT3, PPAT, ARHGEF39, HOXC13, CLNK, OTX2, SLC38A8, RBCK1, SLC24A2, HAUS6, OR2B6, TMEM74, ZNF710, ORC1, FAM50A, PPIAL4G, TSPAN5, KIF2C, PRAP1, CLSPN, SPC24, CEP152, BCL2L10, BCL2L1, PMPCB, GABRB2, TAFA2, TICRR, LAMTOR2, CHRNB2, KPNA2, JAG1, NDUFA7, NRIP3, CNTNAP2, FUT9, POU4F3, SMYD2, RTP2, UBE2QL1, RABEP2, CREB3L4, CDC20, CYP11A1, PGAM4, EQTN, RASGRF2, LIN28A, EPOR, NCR3LG1, CABP4, NSD3, RHBG, GATA3, KCNT2, CRIP3, FASTKD4, CRYBA4, KIF24, SPC25, PRSS41, CD59, NOPCHAP1, FCRLB, TRIM59, NOL3, ALDOA, TNFSF9, IGLON5, PSMG3, CHTF18, PRAME, DAP3, MCM4, TXK, EPHX4, KIT, AP3M2, FANCB, HOXA9, ACRV1, CPXM2, IL40, RGPD5, SPINK1, ADAM21, STON2, LRCH4, TIGD3, SKA3, FAM184B, SACM1L, DDX11, BANK1, SCNN1A, FAM3B, ADAT2, PHKA1, NRBP2, CKAP2L, NR5A1, PLEKHD1, ASPH, FANCD2, ZDHHC23, CLIC6, ACTL6A, DIRAS2, TRAPPC1, DNAJC9, PPM1L, NR2E1, BBC3, PCDHB16, IFRD1, ZIC2, ZNG1F, DYNC2LI1, HOXB5, PRAC2, CREB5, CDH12, PRKCG, DNASE1L2, APLN, PPEF1, NPIPB3, ZNF668, GALNT11, FKBP6, ASPRV1, RBM20, RNASE10, CBARP, FOXD4L5, ODAD3, TMPRSS3, CAMK2N2, ARHGAP11B, TMEM8B, TIGD5, NDUFA8, LKAAEAR1, BORA, MIS18A, UTP20, DDIAS, GAS2L3, CYP26C1, KIF26B, THOC6, APCDD1, ZPBP2, MX2, NMUR2, NELFCD, AKR1E2, BIVM, BUB1B, ATAD5, CD320, CCT6A, RPS2, NHLH1, MACROH2A2, C6orf52, WDR87, SCRT1, ILF2, HPS4, PTCHD4, PAQR4, KIF15, GDA, AARD, NKX3-1, KIFC2, GNAT1, EGFR, SLC38A1, PNPLA8, SARS2, HSD17B3, GLUL, CRYAB, SLC33A2, TCTN3, UCHL1, HSPBP1, FBXL17, PSRC1, NBPF6, PRMT1, FZD8, EPHA8, CENPO, MAGED2, AKR1C1, DPYSL5, MAGOHB, NKAIN2, HPDL, PLCL2, CCT2, CTSV, KRTAP5-1, TMEM198, TMEM116, LRRTM1, PTH2R, M1AP, TSACC, GABRA3, EIF2S2, DND1, FUT5, CPEB2, RTTN, CRY2, CHEK1, NEIL3, NOMO2, ZDHHC9, H2AC11, PNLDC1, PABPC1L2B, FOXD1, MELK, SOX9, CCDC177, ECE2, ZBTB8B, ADGRG1, GPSM1, DDX39A, SEMA6B, LYG2, RNF183, CDK2, TIMD4, TBC1D31, MZT2A, TBXT, CCDC91, DNMT3A, PSKH1, MIPEP, POLR3K, FANCA, MED12L, PRAMEF4, CDIP1, LRGUK, ATAD2, CITED4, CCT3, DDX49, GLDN, RTEL1, GRM1, ADCK1, PLPPR5, RASA1, NXPH4, SLC39A6, DAPK2, GPC3, TIMELESS, CENPH, IKBIP, HSD11B2, BRINP2, H2BC11, MED13, KHDC4, SPSB4, HOXA2, TAGLN3, MCM3, MBOAT7, IRGC, RADX, SNX13, PIAS3, NT5C1B, GPR19, RSPH14, TEKT5, KLK5, CCNE2, GBA1, ACTR3B, TAF2, PNKP, KIFC1, GABRR1, NF2, EDRF1, ZNF789, MAPK15, LPGAT1, ULBP2, IGF2BP3, KIF11, SPDYE8, PNMA3, PCGF1, CFAP92, VHLL, TRIT1, UQCC3, PPP4R3C, RPL21, CABP7, CARD19, SEZ6L2, DCAF8L2, NRG1, H4C5, RAB3B, AP1S1, NSMF, H2BC26, PICALM, PYCR1, PGC, CIPC, OIP5, FBXL20, NXF2, PCDHB3, ZNF48, KIF1A, PDCD5, LGSN, OLIG1, KCNB2, FANCI, ARHGAP8, APOO, IQGAP3, RNFT2, ZIC1, H4C2, UPK2, PAK5, ENGASE, COX7C, CDT1, CTPS2, FDPS, FOXJ1, SLC4A8, LRRC56, RELN, SLC25A52, TMEM9, TMIE, PAFAH1B3, CALCA, GBX2, CDCA5, RFC5, COL4A1, TMEM150C, VEGFA, MGAT5B, LRRC52, APLP1, SUV39H1, CDC20B, RUMY4, DUSP12, PDP1, RAX, RIBC2, ATP6V1C2, FAM171A2, FOXA1, C19orf25, GABRQ, WFDC5, TBC1D24, MAB21L3, SCG3, CCNF, ISG15, DUS1L, GLRB, KAT6B, LCT, HIC2, H2BW2, SNRPC, RET, TMEM97, ZNF30, ENTREP3, HSF4, CORT, MBLAC1, ZNF469, KCNH8, PCGF2, SYT2, CORO7, ADGRB1, REG4, CHRNB4, PRSS21, H2AB1, RNF175, ISM2, TDRD6, FOXH1, LONRF1, TAC4, CC2D2B, PACSIN1, ARHGAP11A, CADPS, SHARPIN, LPIN3, PDE6C, PCDHB5, SFN, CENPL, POGLUT2, NCAM2, TXNRD1, MYO10, DTYMK, CCZ1B, EYA2, ADAMTS17, NANOS3, CPNE9, NOX1, HS6ST3, IGF2, GAL3ST1, CYREN, FAM117B, PIP5KL1, HOXC12, ABHD16B, NEUROD1, ZNF560, VANGL2, TMEM63C, POFUT1, ANO7, NRG4, SQSTM1, NLGN1, ZFR2, ATP6V1A, CDK5R1, YEATS2, FOLH1, NME8, SLC30A8, DIRAS1, PFN2, POU2AF3, PTPN20, NPTX2, ACP6, TPBG, ARL17A, DNAAF3, STXBP6, CPLX1, PJVK, SGO2, SLC60A2, SPINDOC, RPL39L, DCPH1, KRTAP5-3, CST1, NR2F6, COL2A1, CDK5RAP2, LHFPL4, LAMA5, DENND1B, MOB1B, PTPRJ, AMZ1, SYNE4, STX18, SMC4, EPHB6, FOXRED2, ZNF878, UBE2T, IRX5, GDF9, HIGD2B, POC1A, TCF15, TMEM81, KIF13B, CSAG2, TRPM8, KIF4B, ABCC1, CLN6, KDM1A, PLEKHH2, KCNJ11, FBXO41, PRC1, H2AC7, DMBX1, INTS4, RALGAPA2, SYCE1L, ABHD11, AXIN2, UPK1B, DNAH2, ENPP3, RAB6B, SLC27A6, EFCAB13, SLITRK6, SLC16A7, LRRN1, RGS11, LRFN5, TUBA3E, CATSPERT, MAST1, CBX3, KIAA1328, NLRP8, SGO1, AURKB, CKAP5, GPR137C, NSUN7, CTNND2, MYCL, GARIN2, SLC25A6, PCDHA1, STARD3, SCHIP1, CCDC77, NAALADL2, CFAP251, RDM1, ANKRD34B, COL9A1, SLC35E3, KREMEN2, RHOT2, C2CD4D, SOX30, PGGHG, GALR1, PFKP, CCDC28B, CLDN9, FABP3, UBE2D2, ZNF395, MMP24, CCDC117, RAB3C, TAFA3, SCAMP5, EPS8, XKR7, INPP4B, KLK2, SNRPA1, PNCK, LRRC45, SPON1, H2BC9, VPS28, PRDM13, H2BC15, GRB10, RHBDD3, SMG5, MED10, RACGAP1, CDC6, PLCB4, TSSK1B, METTL27, ANKLE1, NBPF15, CBY2, FADD, FITM2, BEND4, SNORC, DCAF13, QTRT1, NEUROD2, GPR139, ZSCAN10, TENM1, CDK5RAP3, CDC25C, H2AC8, ADAT3, CIP2A, CDCA8, YAE1, SS18L2, ARFGEF3, ATP6V1H, KIAA0319, CTU1, UNC13A, TBCD, GCK, PLEKHB2, H2AC17, EFNB1, BAMBI, UBE2C, BRMS1, UNC5D, SLC45A3, HAUS8, WNT10B, TYK2, SGK3, LFNG, BRME1, SLC17A5, DIAPH3, CNIH2, PLD5, RUVBL2, AUNIP, ZNF587, TRIM37, SPMIP5, PSMD4, CABYR, FAM170A, TDRD5, LMNB2, DISP3, NUP210L, TMPRSS9, BARX1, ZGLP1, MYBL1, TRIM9, RAB42, NAV3, METTL21A, CBX8, CCDC34, SRRM3, TARP, MAP7D2, DMRTA2, CDKN2A, HOXB13, KCNG1, F2RL2, PRR7, TLL2, SMN1, PDX1, PTGFRN, YIF1B, H1-3, DCLK3, EPOP, MOCS3, PDLIM4, GTSE1, TOMM40L, PMFBP1, COL26A1, SHISA7, KIF20A, IL9R, SNX31, NHLRC1, ASPM, POU2AF2, CCNO, DGCR6, FUT1, LRRC14B, CRYGN, PABPC1L2A, VAC14, PEX5L, FATE1, C10orf62, GAD1, MACC1, REPS2, DCAF4L2, EFNA4, AGAP6, BLOC1S3, ATP6V1F, CARD11, ANKRD13D, FOXN4, MAGEA12, ATP6AP1, KCNK9, DSN1, STEAP1, RRM2, ALPK3, MEGF8, RFC4, NUP155, STC2, CDH8, GJA3, EMID1, SLC26A8, NT5DC2, MCOLN3, GDPD1, CA12, GMPS, MYO3A, EME1, SGSM1, CABLES2, SKA1, FBN3, GALNT17, CTAG2, TONSL, HPCA, POP4, GDPD4, KRTAP5-7, C21orf58, C20orf204, NKD1, GOLGA7B, STX10, CDK12, HJURP, CLNS1A, NOTUM, VSTM2L, TFCP2L1, ANKRD39, WNT7B, HOXD1, PRELID3A, NEK5, DYNLT1, MRGBP, SAC3D1, WDR76, IGF2BP2, OXGR1, DOC2A, NOL4, ERG, PCDHA8, MYBPHL, ZNF629, ABCC5, BRCA2, FIGN, ST3GAL5, SPOCK1, HOXA3, CASKIN1, CCDC146, UMODL1, WDHD1, MICOS13, NUDCD1, ATP6AP2, ZC3H3, SPAG4, GINS1, SAGE1, ELAPOR1, MTHFD2, CRPPA, WWP1, IL1RAPL1, ESRRA, DEDD, ENTREP2, CHMP1B, COMMD4, MMP16, ZNF552, CAPN12, MAGEA11, MYH4, VMAC, PLAC8L1, AK5, GPRC5B, CNTNAP5, H4C8, HOMER2, SLC22A15, SIX3, AP2M1, ANKS3, THSD7B, CIMIP2C, ERICH5, RCC1, UNC5A, APBA2, ATP6V1D, RTL9, ISCU, PIF1, EIF2AK2, PIWIL2, TCL1B, DPY19L1, SNF8, TMEM161B, NOXA1, TEDC2, CSMD2, PDF, CENPW, TBC1D14, SLC29A4, WDR86, ASCL1, CENPE, VWA5B2, PSMC3IP, CPNE7, HMSD, H4C3, NLRP2, PYDC1, SYT5, ATP8A2, RNF208, HES7, RGS17, SHC1, ARMCX3, DRICH1, TFAP2B, ESCO2, MCF2L2, PDCD2L, DISC1, ERP27, NSMCE2, DNMT3B, SRXN1, SOX11, CHCT1, CCDC167, NTMT2, CCDC183, ART5, TUBB, FAM135B, SPX, ADAR, SLC29A2, B4GALT7, PAXX, TAC3, SEC61G, UCKL1, ORC6, PTDSS2, SLC25A21, IGF2BP1, TRAF2, RAB30, CLCN7, EXOSC5, MAGED4, GABRG3, SSUH2, VEGFB, MSH5, WDR53, P3H4, SPATA12, MDM2, RHPN1, RAC3, DTX4, EOLA1, HOXB9, ZC3HC1, H4C16, NRG2, AVPR1B, PLAGL2, EME2, HAGHL, MUC20, JMJD4, MAFA, TSSK6, PHEX, ADAMTS20, BACE2, SP7, PHF7, FANCG, GRINA, HOXA4, STK32A, TAS1R1, RAD54L, VLDLR, POU4F1, TIMCC, ZFYVE1, KCTD19, SAMD10, CLEC2L, ZWINT, H3C12, CLTC, SPDYC, ZNF468, LCE1C, TEX264, RAB11FIP4, MAGEC2, BHLHE41, ANGPT2, RIGI, CFTR, SBK1, MON1B, RPS6KL1, TPTE, SAXO5, CDK1, SVOPL, FSD1, CTAG1B, ERI1, DUSP23, DMRT1, FAM133A, VTI1B, NSMCE1, CCDC134, PDGFA, DBX1, DRAXIN, PPM1N, PCDHGB1, HYAL3, PHYHIPL, BUB3, ACSS3, BEAN1, RPIA, MYT1, PTPRT, GINS2, ADAM7, DPP10, LOC728743, LYG1, LCN10, SLC44A5, CELSR3, RCOR2, DEPDC1B, TIMM50, TBC1D9, RXRG, DNAH11, NSUN5, E2F3, ACBD7, TDRD1, XKRX, COQ9, CTSE, CERS6, TESC, PLK4, CEP78, LNP1, RHOU, MAP3K1, DNMT1, NAXE, MAGEA3, FGGY, POLR2H, SYCE3, OCIAD2, TMEM178A, SCX, KLHL35, FARP1, NUDT1, GAPDH, DNAH17, SCNN1D, NOMO3, TCF19, HMGA1, DLGAP5, PRSS50, SLC30A3, ELOB, POLQ, PLXNC1, PPIA, FGF3, PCDH19, TP63, LSM2, LRRC26, FASN, UAP1L1, STIL, ULK1, ARHGAP19, CHRNA5, CSAG3, TEX19, PCDHA2, EPYC, DTD1, ZP3, MCM6, HHIPL2, E2F1, GPAA1, CKS1B, KLHL17, ARSG, STRA8, OGDHL, NUP37, SLC2A1, PMS2, TRPM4, PIWIL4, CENPI, CPLX2, ATP6V0D2, ARSH, FBXO5, PSPH, SLC16A11, ZNF439, NUSAP1, DLX5, CTCFL, TRIM67, NEDD4L, PCDHGA8, ANO5, PLOD3, ANXA4, ANAPC11, KIF23, KLK15, ZNF320, VCAN, PCDHGC4, QPCT, SLC16A6, JPH3, FRMD3, ASNS, POU3F2, HELLS, PRR16, BRCA1, CCNB1, GAGE12J, SULT4A1, FOXM1, PSMB4, MEX3A, MND1, GUCY2D, CEMP1, MSANTD3, DLX2, IZUMO2, ABCC4, CYP4Z1, DGLUCY, TBC1D3B, PSMD3, CPSF1, FCSK, CACNG7, CRIP2, TTC39A, TOPBP1, MSH4, FBXO17, LRIG1, GPAT4, XPOT, LINGO3, ZNF692, SRL, H2BC3, MYPOP, CNGB1, LHX9, CBX2, TRIM36, GALNT14, GRM2, OR1J2, AMACR, UBE2S, WDR83, CELF5, BAALC, GRM5, RECQL4, CYP2W1, FGD4, EPHB3, HNF1B, LAMB4, KRTAP5-8, SYCP2, TAS2R38, MKRN3, PXK, FAM90A1, ROMO1, PPFIA4, NPPA, CPNE1, LCE1B, LOC391322, MRPS30, POLR2I, TP53TG3B, SLBP, HES4, GFRA1, LTO1, HSF2BP, C3orf18, CDC25A, ACAN, DNTTIP1, GPC2, TMEM132A, FAM78B, TROAP, KATNAL2, ATP13A1, CATSPERQ, ATG4D, EPDR1, CENPF, GPNMB, HCAR1, CATSPERG, PIGL, FUT8, RPUSD1, LDLRAD3, LRRIQ4, CDCA7, B3GNT4, INSR, SYCE1, CDKAL1, PAX6, CASD1, GPC1, PDK1, FOXD4L6, MCCC2, CDH7, DLK1, STAP1, E2F7, UBL3, ATP6V1B1, GDF1, TMEM223, PCNA, ACTL8, MMEL1, RPS26, EBF2, TMEM65, TSKS, NDUFAF6, GOLM1, NCALD, MAD2L2, RUMY2, UCN, PCDHB11, SERHL2, KRT74, FGFR4, ZNF432, SLC16A14, TMEM38A, ESM1, PNMA2, HCFC1R1, CAPN13, POLD1, LSG1, PLA2G7, KLHL26, RANGRF, H2AC16, MEGF9, ELFN2, TMEM33, MZT1, FAM9C, TSGA13, ACACA, KRTAP5-2, RTL1, TACC3, RIMS2, CPSF4L, PANX2, CHML, MESP2, MYO1H, SLC17A9, TNFAIP2, MAGEA2, SYCP2L, CTRL, CXCL14, NEURL2, E2F5, CDK6, PISD, STMN1, KCNJ3, PEG10, CNTNAP4, XRCC2, ZNF716, CLCNKB, RNASEH2A, PARVB, ST8SIA5, WDR97, SYT8, STX1A, PCNX2, NCAPG, GJD2, JAG2, DNA2, C12orf75, H3-3A, CIT, FZD3, PLEKHF2, ENY2, HYDIN, SRMS, KCNQ3, AGO2, FZD2, IMPG1, TUBB3, CDC7, EN2, SNTG1, SRD5A3, CALHM3, NR2C2AP, ECE1, RNF207, KHDC1L, KCP, BRSK2, OR1L8, WFDC10A, LAMB1, LCN12, KIF4A, PGK2, S100A5, PPM1J, OR6B2, AIFM2, NPFFR1, BCL2L12, CCDC18, TKTL1, CRISPLD1, NT5M, CREG2, FAAP24, LSM1, TRIM17, DONSON, CACNA1B, NAV1, INSYN2A, RNF113B, ENTPD6, FANCE, GPR143, TP53RK, CLN8, SERPINI1, POGK, C9orf50, CELF4, LCTL, ARHGEF38, CHL1, TNK2, SDK1, COA6, KIF18A, UBE2Q1, KCNN1, FBXL6, AGAP5, LIN28B, SLC29A1, TERT, SSX5, PIMREG, ACAD8, TEX14, MEST, NUP107, LIN9, CDCA4, CAMKK2, RELL2, SLIT1, PIGX, BRDT, ZNF213, PIERCE1, PRIM1, C8orf76, H1-5, MIF, PRKRIP1, AKR1C3, PIK3R3, DPM3, HTR2C, HEPHL1, EN1, USP26, NRXN3, PPP1R14B, FOXG1, CCDC74A, RIMS4, LACTB2, LINGO1, NKAIN3, PYCR3, C1QL4, CNGB3, CRACR2B, PGP, ATP7A, HCN2, NDC80, H4C11, DDX41, DAB2IP, SNRPE, PLCG2, KCNV1, SERGEF, FEV, NEMP2, SMC2, AKR1B10, H2AX, DNASE1, FKBP4, SCAMP3, CDK16, SLC25A35, WRAP73, FBXW9, CACYBP, WFIKKN1, ADD2, PRLR, CCDC57, ECT2, POLA2, MAGEA6, GOLGA8A, H3C13, CTNNA2, GOLT1B, SCIN, HYLS1, SLCO4C1, WDR91, FNIP2, ADAMTSL1, TYMS, CCDC154, STIM1, PM20D1, SPTSSB, GPATCH2, TMEM145, OPRD1, FOXD4, UTS2B, SCAMP1, SPATA9, TFF1, GRPR, MPC2, NPAS3, SNN, AQP12A, AURKA, NEK3, BRIP1, DHFR, TPX2, KLHL3, CACNG4, RAD54B, MSL1, ARX, PFKFB4, SLC24A5, HGH1, REC8, VOPP1, PLLP, ZNF681, NETO2, GABRD, C6orf15, IFIH1, TUBA3D, H3C14, TMEFF2, CHD5, ZMIZ2, GDF15, PCP2, RPS21, CYP2S1, PRODH, SOSTDC1, FGF12, TCP11, NAT1, KSR1, RUMY1, NUDT16, SPATA25, VWA5B1, KRABD3, ERC2, FOXI1, MYBPC3, CHD1L, SOX17, SRCIN1, ADAMTS3, FKBP1B, PFKM, INTS7, SLC15A4, SMCO3, MXD3, CPT1B, ACSM1, TUBB2B, MMS22L, FAM110B, MYEOV, CHAF1B, STPG2, C1QTNF12, DCST1, KEL, KCNE3, KNL1, NPB, LDHA, BRIX1, FBXL8, DDX53, DDR1, DSCC1, TOP1MT, TFDP3, FAM47C, GDAP1, TMEM213, RNF43, ABCD1, MRPL47, NMRAL1, OR51E1, TRPS1, MESP1, SAMD1, CEACAM19, TM4SF4, SV2C, AGPAT5, PPA1, CDC45, H4C4, ATP10D, FOXI2, POLE2, ZNF563, FLAD1, ALOXE3, KCNN2, PLEK2, DNAJB13, GSTCD, SHOX2, SIX1, EZH2, A4GNT, PRKCD, PRPF4, CTTNBP2, ARL9, LSM7, SLC16A3, RBPJL, GPR61, SNCG, HCN4, NCAPH, NUP85, BMI1, DNAH14, GTF3C5, PPFIA1, AMIGO3, COX7B2, BOLA2, ZNF239, MTX1, H2AC20, TUT7, MTNR1B, DLX4, GTF3A, MDGA2, ACVR1C, CMTM1, H3C1, MYBL2, ASCL4, PIM3, TRAF4, HIGD2A, RBIS, ADCYAP1, PCDHB2, FSIP1, ASB16, PDK3, MEIOC, HRH2, ZNF99, IGHMBP2, SPACDR, MAPK8IP1, PAQR6, CIMIP2A, FAM24B, H3C7, KCNMB4, GINS4, TBC1D3, B3GAT1, TFPT, RIPPLY3, ST18, CLDN25, TLX3, FAM186B, GFRA3, YIPF2, SLC45A2, CALHM1, GARIN5B, HMGB2, KAZALD1, PARPBP, PRR19, TRIM24, CYP27C1, CDK5, PLA2G4F, MTFP1, FADS1, ANGEL1, BPIFA2, NDUFA6, LAPTM4B, GTSF1, DCAF4L1, MTHFD1L, DPCD, GATD1, SPDYA, EGLN3, IBSP, TGIF2LX, ARL6, ABHD17A, INTS8, MCM7, TMEM270, FEN1, FRMPD2, TUSC1, SLC25A40, RAB15, ZBTB41, NUF2, HILPDA, PABPC1L, SLC6A3, NNT, METTL26, RLBP1, EXOSC7, BRF2, H4C9, CRH, GARIN1A, C5orf34, MAGEC3, ZNF488, LUZP2, COX6A1, COL11A2, FOXI3, ACTL10, GTF2F2, CLDN20, DMRT2, SLC12A2, KCNU1, POU5F1B, NOXO1, MYCN, LRFN4, LSM4, IL37, DEGS2, XBP1, ZIC3, GADD45GIP1, PODXL2, XXYLT1, PIGO, RMI2, FGFBP2, GPR26, ZNF707, FBXO27, FAM111B, NEU1
Column: 13059_2016_1028_MOESM6_ESM.xlsx-AdditionalCTgeneFiltered_txt-Gene_Symbol

Paper: PMC4993001
